Paper: PMC9366385
Source: Rummagene, which extracts columns of genes from supplementary tables. Genes are given as human symbols even where the study used another organism, and not in the table's order.

Column: v1.xml-TABLE_3-Gene
Genes (54): AFF3, AK4, ATP8A2, C11orf65, CACNG3, CACNG6, CAPZB, DCLRE1A, DGUOK, DHX32, DPRX, DRD3, EPSTI1, EXOSC8, FAM217B, FNIP2, FTSJ1, GUCY2F, H2AC1, HOXA1, IBSP, IL17D, KCMF1, KCNIP3, KL, LRRTM3, MAP4K4, MIS18A, MRGPRD, NDP, NHLRC2, NOXRED1, NPAP1, PABPC5, PPP1R3D, PRH1, PRIMA1, RRP1, RYR3, SATB2, SDE2, SERPINB11, SESN3, SGPP2, SLC22A10, STATH, TNMD, UGT2B4, VIT, WIPI2, WRAP53, ZDHHC2, ZNF273, ZXDA

Column: v1.xml-TABLE_4-Gene
Genes (27): A2M, ARL6IP1, BNIP1, BRF2, DPY19L3, DSTYK, ENOX1, GLDN, GLMP, IL24, IMP3, KLHL31, MAU2, MFSD6L, MRGPRX3, MS4A15, NEURL2, PTPN12, RABEP1, RBP2, RNPS1, RPL36AL, SATB2, SLU7, SYT6, TBC1D7, ZDHHC4
